Paper: PMC13717294
Source: Rummagene, which extracts columns of genes from supplementary tables. Genes are given as human symbols even where the study used another organism, and not in the table's order.

Column: v1.xml-TABLE_1-Gene_name_human
Genes (7): GAD1 GAD2 SLC32A1 SLC6A1 SLC6A11 SLC6A12 SLC6A13
